Paper: PMC11659760
Gene lists read by software from the paper's tables and supplementary files (Rummagene). Names were converted to human gene symbols, whatever the organism studied; row order is not kept.

Column: Table1.xlsx-Supplementary_Table_3-Supplementary_Table_2_The_list_of_DEGs_in_the_H_pylori_dataset_GSE3365
Genes (566): A4GALT ABCB4 ABCC3 ABCD3 ABLIM3 ACSBG1 ACSL1 ACSL4 ACYP1 ADCY6 ADGRE2 ADGRG1 ADGRG3 ADIPOR1 ADM ADORA2B AGAP1 AHSP AKR1C3 ALAS2 ALG12 ALOX12 ALOX5AP ALPL AMMECR1 ANGPTL4 ANKZF1 ANPEP ANXA3 ANXA6 AP1G2 AQP9 ARG1 ARHGAP6 ARPC5L ASIP ATAD2 ATF3 ATM ATXN2L BASP1 BCL2A1 BCL2L1 BEX3 BLVRB BMS1 BTBD18 BTNL8 C2CD2L C5AR1 C8B CA1 CA2 CA4 CABP5 CACNA2D2 CACNA2D3 CASP5 CAVIN2 CCL2 CCL7 CCNL2 CCR1 CCRL2 CCT2 CD14 CD151 CD160 CD247 CD40LG CD58 CD72 CD86 CD9 CD93 CDA CDK10 CDK5RAP1 CELF1 CELF2 CEP131 CFAP20 CH25H CHI3L1 CHMP6 CHST15 CHSY1 CLDN5 CLEC5A CLEC7A CLIC3 CLK4 CLSTN2 CLU CNGA1 COL6A3 COLQ CORO1C CRIP2 CRY2 CTDSPL CTSL CTSV CTTN CXCL1 CXCL2 CXCL3 CXCL5 CXCL8 CXCR1 CXCR2 CYP1A1 CYP1B1 CYP20A1 CYP27A1 CYP4F3 CZIB DCSTAMP DDX1 DDX39A DDX3Y DENND1B DENND2D DFFB DHX35 DLG5 DLX5 DMTN DNAJB6 DNAJC2 DNASE1L2 DOCK4 DSE DUSP6 DYNC2I1 DYNLL1 DYSF E2F5 EBLN2 EDN1 EDNRB EED EFHC1 EGF EGR1 EGR2 EGR3 EHD3 ELAC2 ELF2 EMP1 ENO3 EPB41L3 EPB42 EREG EXO1 EYA4 EZH2 F13A1 F3 FAM110B FAN1 FANCF FBXL4 FBXW7 FCAR FCER1G FCF1 FCGBP FCGR2A FCGR3B FECH FFAR2 FGF13 FGF9 FHL2 FIRRM FKBP11 FKBP1B FOSB FOSL1 FOXH1 FPR1 FPR2 FSTL1 G0S2 GAB2 GADD45G GAS2L1 GATA3 GDAP1 GFI1 GK GK3 GMPR GNG10 GNG11 GNLY GOLGA8A GOLGA8N GPALPP1 GPATCH1 GPR171 GPR183 GPRC5A GPX1 GRB14 GSAP GSDMB GUCY1B1 GYPA GZMA GZMB GZMH GZMK GZMM H1-0 H1-4 H2AC4 H2AC6 H2AC8 H2BC11 H2BC12 H2BC12L H2BC17 H2BC21 H2BC5 H2BC9 H3C8 H4C8 HBD HBE1 HBEGF HBQ1 HCAR3 HEY1 HGD HOMER2 HOPX HP1BP3 ID3 IER3 IFI44L IGF2BP2 IL10 IL12A IL12RB2 IL1B IL1R1 IL1R2 IL1RN IL36R IL6 IL7R IMPG2 INPP5B ISLR ITGA2B ITGB1BP2 ITGB3 JCHAIN JUP KCNJ15 KDM5D KIF5B KIR2DL1 KIR2DL2 KIR2DS2 KIR2DS3 KIR2DS4 KIR2DS5 KIR3DL1 KIR3DS1 KLC2 KLF1 KLF6 KLRB1 KLRC4 KLRD1 KLRF1 KNTC1 KRI1 KRR1 KRT1 KRT23 LAMB3 LAS1L LCN2 LGMN LILRA4 LIMK2 LTBP3 LY96 LYL1 MACF1 MAFB MANSC1 MAP2 MAP3K1 MAP3K7CL MARCKS MARK2 MATK MBOAT7 MDM4 MED1 MED17 MEIS1 METTL2B METTL8 MFHAS1 MGAM MGLL MIA MICAL3 MIS18BP1 MLH3 MMD MME MMP25 MMP9 MN1 MPHOSPH10 MPHOSPH8 MPHOSPH9 MPL MPP1 MRNIP MRPL17 MRPL35 MRPL4 MS4A1 MSANTD2 MSRB1 MTRF1 MVD MYBL1 MYCBP2 MYL4 MYL9 MYLIP MYOM2 NAA15 NAALADL1 NAMPT NCR3 NFE2 NIBAN1 NINJ1 NKG7 NKTR NLRP2 NME3 NME8 NOL11 NOL12 NPIPA1 NPRL2 NR1D2 NRGN NT5M NUDT1 NUP88 OGT OLR1 ORC2 ORM1 P2RX1 P2RX7 PABPN1 PAK1IP1 PAN2 PAX5 PCTP PCYOX1 PDCD5 PDE2A PDGFC PDLIM1 PDZK1IP1 PF4 PF4V1 PGLYRP1 PGRMC1 PHACTR1 PHLDA1 PHLDA2 PI3 PIBF1 PICALM PIEZO1 PIK3CA PIN1 PLAAT1 PLAUR PLEK2 PLEKHA1 PLEKHF1 PLK2 PLPP2 PLSCR1 POGLUT1 POLA1 PPIF PPIP5K1 PPP1R15A PPP4R3A PPWD1 PRF1 PRKAR2B PRKCZ PROS1 PRSS23 PRSS53 PSMD11 PTAFR PTGDS PTGS1 PTGS2 PVALB PWP2 QPCT QTRT1 RAB1B RADX RAI2 RAP1A RASA3 RASSF1 RBBP5 RBBP6 RBM10 RBM14 RBM41 REL REPS1 REPS2 RNF144A RNF170 RNF19A RNF24 RPF1 RPL39L RPS6KB1 RRP15 RRP9 RRS1 RUFY1 RUFY3 RUSF1 RXRA S100A11 S100P S1PR5 SAMSN1 SATB1 SCARF1 SCIN SDC2 SDC4 SEC31B SELENBP1 SEMA6B SERPINB2 SETD4 SETD5 SETD6 SGK1 SIRPA SLA SLC12A6 SLC13A2 SLC22A4 SLC24A3 SLC25A37 SLC38A1 SLC4A1 SLC5A6 SLC66A2 SLC6A8 SLCO4A1 SLPI SMOX SNCA SNRNP35 SNRNP70 SPARC SPG11 SPRY2 STEAP4 SUPV3L1 SUZ12 SYN1 SYNE1 SYP TGM2 THBD THBS1 THBS4 TIMM22 TIMM50 TIMP1 TIMP2 TIPRL TLR2 TLR4 TLR8 TMCC2 TMEM140 TMEM158 TMEM168 TMEM259 TMOD1 TNFRSF10C TNFRSF1B TNNT1 TNS1 TOP3B TPM1 TPM2 TRABD TRAF3IP3 TRAPPC10 TREM1 TRIB1 TRMT11 TRPM6 TSC22D1 TSFM TSGA10 TSLIG3A TSPAN5 TTC27 TTC38 TUBB1 TXK UBXN7 UGCG UQCC1 URGCP USP9Y VIL1 VILL VNN1 VNN2 VWF WASF3 WIPI1 XAF1 XCL1 XK YJU2 ZAP70 ZBED1 ZBTB16 ZBTB20 ZFP30 ZNF12 ZNF184 ZNF227 ZNF428 ZNF551 ZNF571 ZNF711 ZNF84 ZNF91

Column: Table1.xlsx-Supplementary_Table_4-Supplementary_Table_3_The_list_of_commonly_expressed_DEGs_in_H_pylori_and_IBD
Genes (149): ABCC3 ABLIM3 ACSL4 ADGRE2 ADGRG1 ADORA2B ALOX5AP ANPEP AQP9 BCL2A1 BTNL8 C5AR1 C8B CACNA2D2 CACNA2D3 CASP5 CCL2 CCR1 CCRL2 CD14 CD58 CD9 CD93 CH25H CHI3L1 CHST15 CLDN5 CLEC7A COL6A3 COLQ CORO1C CRY2 CXCL1 CXCL2 CXCL3 CXCL5 CXCL8 CXCR2 CYP1B1 CYP4F3 DSE DUSP6 DYSF EGR1 EGR2 EGR3 EHD3 EMP1 EXO1 F13A1 F3 FCER1G FCGR2A FFAR2 FHL2 FOSB FPR1 FPR2 FSTL1 GK GK3 GOLGA8A GPR183 GPRC5A GPX1 GSAP H2AC6 H2AC8 H2BC11 H2BC12 H2BC17 H2BC5 H2BC9 H3C8 H4C8 HCAR3 HOPX IL10 IL1B IL1RN IL6 ITGB3 JCHAIN LAMB3 LCN2 LTBP3 LY96 LYL1 MAFB MEIS1 MGAM MGLL MIA MMD MMP25 MMP9 MYOM2 NAMPT NFE2 NME3 PCYOX1 PDZK1IP1 PF4 PHLDA2 PI3 PIEZO1 PLAUR PLEK2 PLK2 PLPP2 PLSCR1 PPP1R15A PROS1 PRSS23 PRSS53 QPCT RADX REPS1 RNF24 S100A11 S100P SAMSN1 SATB1 SETD6 SIRPA SLA SLC12A6 SLC25A37 SLC6A8 SLPI SNRNP70 TGM2 THBS1 TIMP1 TLR2 TLR4 TLR8 TMEM158 TNFRSF10C TNFRSF1B TOP3B TPM1 TREM1 VIL1 VNN1 VNN2 ZBTB16 ZBTB20 ZNF711

Column: Table1.xlsx-Supplementary_Table_5-Unnamed_1; Table1.xlsx-Supplementary_Table_7-Unnamed_1
Genes (10): CCL2 CCR1 CXCL8 CXCR2 IL10 IL1B IL6 MMP9 TLR2 TLR4

Column: Table1.xlsx-Supplementary_Table_7-Supplementary_Table_6_Transcription_factors_that_can_interact_with_hub_genes
Genes (36): AHR ATF4 CEBPA CEBPB CREB1 DDIT3 EGR1 ELF4 EP300 ETS2 FOS HDAC1 HDAC2 IKBKB IRF1 IRF3 IRF8 JUN KLF4 NFKB1 NFKBIA NR1I2 PPARA REL RELA SIRT1 SP1 SPI1 STAT1 STAT3 STAT6 TF VDR XBP1 ZFP36 ZNF300

Column: Table1.xlsx-Supplementary_Table_8-Supplementary_Table_7_The_top_9_transcription_factors
Genes (9): CEBPA CEBPB JUN NFKB1 REL RELA SP1 STAT1 STAT3
